Paper: PMC4836692
Gene lists read by software from the paper's tables and supplementary files (Rummagene). Names were converted to human gene symbols, whatever the organism studied; row order is not kept.

Column: pgen.1005895.s020.xlsx-Sheet1-Unnamed_1
Caption: **S9 Table**  Gene expression (RNASeq) of top up/down regulated genes between 48 tumor and 6 normal samples.(XLSX)  Click here for additional data file
Genes (1002): A2M, ABCA1, ABCA3, ABCA8, ABCG2, ABI3BP, ABLIM3, ACADL, ACE, ACP5, ACSF2, ACSL1, ACSL5, ACTA2, ACVRL1, ADAMTS1, ADAMTS18, ADAMTS8, ADAMTS9, ADAMTSL4, ADARB1, ADCY1, ADCY2, ADCY4, ADCYAP1, ADGRB2, ADGRD1, ADGRF5, ADGRG6, ADGRL2, ADGRL4, ADPRH, ADRB1, ADRB2, AGBL1, AGER, AHCYL2, AHNAK, AHR, AKAP13, ALDH2, ALDH3B1, ALOX15B, ALOX5, ALOX5AP, ALPL, ALS2CL, AMER3, AMOTL2, ANKRD1, ANKRD29, ANKS1A, ANTXR1, ANXA11, ANXA2, ANXA3, ANXA5, AOAH, AOC3, AP3B2, APLP1, APOL3, AQP1, AQP3, AQP4, AQP9, ARAP2, ARAP3, ARHGAP18, ARHGAP29, ARHGAP31, ARHGAP6, ARHGDIB, ARHGEF15, ARHGEF19, ARHGEF6, ARID5B, ARRB1, ASF1B, ASPM, ATCAY, ATF3, ATF7IP2, ATOH8, ATP10A, ATP13A4, ATP1A3, ATP2B3, ATP4B, ATP8A2, AXL, B2M, B3GALT5, B3GNT7, B4GALNT1, B4GALT1, BAIAP2, BCL6B, BEND5, BEX1, BICDL1, BIN2, BIRC3, BIRC5, BLVRB, BMP1, BMP2, BRSK1, BTNL9, BUB1, C19orf33, C1QA, C1QB, C1QL1, C1orf116, C1orf162, C1orf198, C21orf58, C2CD4C, C3, C4BPA, CA4, CA8, CAB39L, CACNA2D2, CADPS, CALB2, CALCRL, CAMK2B, CAMK2N2, CAPN8, CASP10, CASS4, CAT, CAV1, CAV2, CAVIN1, CAVIN2, CCDC141, CCDC152, CCDC68, CCDC69, CCN1, CCN2, CCND2, CCND3, CCNE2, CCNF, CD109, CD34, CD36, CD44, CD52, CD53, CD55, CD59, CD74, CD81, CD9, CD93, CD99, CDC20, CDC42EP1, CDC42EP2, CDCA8, CDH22, CDH5, CDHR2, CDK1, CDK5R1, CDK5R2, CDKN2A, CDKN2C, CDKN3, CEACAM4, CEACAM6, CELF2, CELF3, CELF4, CELF5, CELSR1, CELSR2, CELSR3, CEMIP2, CENPL, CEP15, CES1, CFAP144, CFI, CGNL1, CHEK1, CHRNA3, CHRNB2, CHST15, CIROZ, CISH, CKAP2L, CLDN18, CLDN5, CLEC14A, CLEC1A, CLEC2B, CLEC3B, CLIC3, CLIC5, CNGA3, CNIH2, CNN2, CNTNAP5, COL4A1, COL4A2, COL4A3, COL4A4, COL6A6, COLEC12, CPAMD8, CPB2, CPED1, CPM, CREB3L1, CRIM1, CRIP3, CRISPLD2, CSF1, CSF3, CSF3R, CSMD2, CSPG4, CSRNP1, CTSH, CTSO, CTSS, CX3CL1, CXCL16, CXCL17, CXCL2, CXCL3, CXCR5, CYBB, CYBRD1, CYP19A1, CYP21A2, CYP4B1, CYTIP, DAB2, DAPK2, DCN, DDR2, DENND3, DEPDC1, DEPP1, DES, DIPK2B, DISP2, DISP3, DKK3, DLC1, DLGAP3, DLGAP5, DLL3, DLL4, DMBT1, DMRTA2, DNER, DOCK4, DOCK6, DOCK9, DPEP2, DPP4, DPT, DPYD, DPYSL5, DRAM1, DRD2, DTX1, DUOX1, DUOXA1, DUSP1, DUSP3, DUSP6, DYNC2I2, DYSF, E2F2, E2F7, ECE2, ECSCR, EDEM1, EDN1, EDNRA, EDNRB, EFCC1, EFEMP1, EFNA1, EGFL7, EGFR, EHD2, EHD4, ELAVL3, ELL2, ELN, EMCN, EMP1, EMP2, ENG, ENPP2, ENTREP1, EOGT, EPAS1, EPB41L2, EPHA1, EPHA2, ERG, ERICH5, ESAM, ETS1, EVPL, EXT1, EYA1, EZH2, F2R, F2RL3, F3, FAM107A, FAM111B, FAM131B, FAM162B, FAM241A, FAM89A, FAS, FAT4, FAXDC2, FBLN5, FBP1, FCGR2A, FCN1, FCN3, FERMT2, FGD5, FGFR4, FGR, FHL1, FILIP1, FLI1, FLT1, FLT4, FLVCR2, FMO2, FMOD, FN1, FOLR1, FOS, FOSB, FOSL2, FOXF1, FOXF2, FOXG1, FOXN4, FOXO1, FPR1, FRMD4B, FSD1, FSTL3, FZD3, FZD4, FZD9, G0S2, GABRE, GALNT18, GALNT5, GANC, GAS7, GATA2, GBP4, GCOM1, GDAP1, GGTLC1, GIMAP4, GIMAP5, GIMAP6, GIMAP7, GIMAP8, GJA1, GKN2, GLIPR2, GNAO1, GNG11, GNG4, GPIHBP1, GPR137C, GPRC5A, GPX3, GRIK5, GRIN2D, GRK5, GRM8, GTSE1, GUCY1A1, GUCY1A2, GYPC, H1-5, H2AC11, H2AX, H2BC11, H2BC15, H3C10, H3C11, H3C2, HAS2, HBA1, HBA2, HBB, HBEGF, HCN3, HCN4, HECW2, HEG1, HELLS, HES6, HEYL, HGFAC, HHIP, HIF3A, HLA-DMA, HLA-DOA, HLA-DPA1, HLA-DPB1, HLA-DRA, HLA-DRB1, HLA-E, HMCN1, HNF1B, HOPX, HOXB2, HOXD10, HPGD, HPSE, HSPA12B, HSPB6, HSPB8, HYAL1, HYAL2, ICAM1, ICAM2, ICAM5, IFITM2, IFITM3, IFNGR1, IGFBP4, IGSF9, IKZF1, IL15RA, IL16, IL18R1, IL1R1, IL32, IL33, IL33R, IL4R, IL6, IL6R, IL7R, INA, INMT, INSM1, IQGAP3, ITGA1, ITGA10, ITGA5, ITGA8, ITGAL, ITGAM, ITGB4, ITGB6, ITGBL1, ITLN2, ITM2B, ITPKB, ITPKC, ITPR1, ITPRIP, JAML, JCAD, JDP2, KCNB2, KCNC1, KCNG3, KCNH6, KCNH7, KCNJ15, KCNK10, KCNS3, KDR, KIAA1217, KIF14, KIF1A, KIF1C, KIF2C, KIF5A, KIF5C, KL, KLF15, KLF2, KLF4, KLF6, KLF9, KLHDC8A, KLHL5, KLK12, KSR2, L1CAM, LAMA2, LAMA3, LAMA4, LAMB1, LAMB2, LAMB3, LAMC2, LAMP3, LATS2, LBH, LCN12, LCP1, LCP2, LDB2, LDLR, LEPR, LGALS2, LGI3, LHX2, LILRB2, LIMCH1, LIMS2, LINGO2, LMCD1, LMO7, LMTK1, LOX, LPL, LRP1, LRP10, LRRC32, LRRC7, LRRK2, LRRN4, LTBP2, LTBP4, LUM, LYPD6, LYVE1, MACF1, MAFK, MALL, MAMDC2, MANEAL, MAOA, MAP3K6, MAP3K8, MARCO, MCAM, MCL1, MEX3B, MFAP4, MGAT5B, MGLL, MGP, MICA, MLPH, MMP19, MMP28, MMRN2, MNDA, MNX1, MOB3C, MOCS1, MPEG1, MPP3, MPZL2, MRC1, MRC2, MSI1, MSLN, MSN, MSRB3, MTCL1, MTUS1, MUC1, MYADM, MYCT1, MYH11, MYL12A, MYL9, MYLK, MYO1C, MYO1F, MYO3A, MYO7B, MYOF, MYRF, MYT1, NALF1, NAMPT, NAPSA, NCF2, NCKAP5, NDNF, NDST1, NEDD9, NEK2, NES, NEUROG3, NEXMIF, NFKB1, NFKBIA, NFKBIZ, NGB, NHERF2, NID1, NKD1, NLGN1, NOL4, NOTCH2, NOTCH4, NOVA1, NPC2, NPM2, NPR1, NPR3, NPTXR, NR3C2, NRG1, NRSN1, NRXN1, NTN4, NUSAP1, NXPH4, OCIAD2, OGDHL, OPRD1, OPRK1, OSCAR, OSMR, OVCH2, P2RY1, P2RY2, P3H2, PAG1, PALD1, PALMD, PAPSS2, PAQR4, PARM1, PATE1, PATE2, PATE4, PAX5, PCBP3, PCDH12, PCDHA9, PCSK1N, PCSK6, PDE4A, PDE4D, PDGFA, PDGFB, PDGFRA, PDGFRB, PDLIM1, PDLIM2, PDLIM3, PDZD2, PDZD4, PDZK1IP1, PEAR1, PEBP4, PER1, PFN2, PGBD5, PGC, PHACTR2, PHF21B, PHGDH, PHLDB2, PIEZO1, PIGR, PKDCC, PKMYT1, PKNOX2, PLA2G4F, PLCB2, PLEKHG1, PLEKHG4B, PLEKHH2, PLEKHO2, PLK1, PLK2, PLK3, PLLP, PLPP3, PLS3, PLXDC2, PMP22, POLQ, PPARG, PPFIBP1, PPP1R14A, PPP1R15A, PRELP, PREX1, PREX2, PRF1, PRG4, PRICKLE2, PRKCE, PROM1, PROS1, PRR29, PRSS23, PRSS37, PRSS8, PRX, PTGDS, PTGER4, PTGS2, PTH1R, PTPN13, PTPN21, PTPRB, PTPRC, PTPRE, PTPRH, PTPRM, PTPRN, PXDC1, PXN, RAB11FIP1, RAB31, RAB3C, RAD54L, RALYL, RAMP2, RAMP3, RAPGEF3, RAPGEF5, RARA, RASSF2, RASSF4, RBMS2, RBMS3, RBPMS, RECQL4, RGCC, RGL1, RGS2, RGS8, RHBDL3, RHCG, RHOB, RHOBTB2, RHOC, RILPL2, RIMBP2, RIMKLA, RIN2, RIN3, RIPOR3, RNASE1, RND1, RNF128, RNF144B, RNF183, ROBO4, ROS1, RPS6KA2, RRAS, RRM2, RTKN2, RUNDC3A, S100A10, S100A4, S1PR1, SAMD4A, SAMHD1, SAPCD2, SASH1, SBK1, SCARF1, SCEL, SCGB1A1, SCNN1B, SDC4, SDR16C5, SELENBP1, SELPLG, SEMA3B, SEMA3G, SEMA5A, SERPINA1, SERPINA3, SERPINB1, SERPINB6, SERPINB9, SERPINE1, SERPING1, SERTAD3, SEZ6, SFTA2, SFTPA1, SFTPA2, SFTPB, SFTPC, SFTPD, SGK1, SGMS2, SH2D3C, SH2D7, SH3D19, SH3GL2, SHANK3, SHE, SHROOM4, SIK1, SIRPA, SIX1, SKA3, SLA, SLC11A1, SLC16A5, SLC19A3, SLC29A4, SLC34A2, SLC39A8, SLC40A1, SLC46A2, SLC6A14, SLC6A17, SLC6A4, SLC7A14, SLCO2A1, SLCO2B1, SLCO4A1, SLCO5A1, SLFN5, SLIT2, SLIT3, SMAD6, SMPD3, SNAP25, SNAP91, SNX33, SOCS2, SOD2, SOD3, SOX1, SOX11, SOX7, SPAG5, SPARCL1, SPATA13, SPN, SPOCK2, SPRY4, SPTBN1, SPTBN4, SRCIN1, SRGN, SRPX, SRRM3, SRRM4, ST18, STAC3, STARD13, STAT6, STEAP4, STIL, STING1, STK10, STK17B, STMN1, STOM, STX11, STXBP5L, STXBP6, SUSD2, SVEP1, SYDE1, SYN1, SYNE1, SYNPO, SYT10, SYT13, TACC1, TACSTD2, TAGLN, TAL1, TAMALIN, TANC1, TBC1D2, TBX2, TBX3, TBX4, TCERG1L, TCF21, TEK, TENT5B, TFAP2A, TFPI, TFR2, TGFBR2, TGFBR3, TGM2, THBD, THBS1, THSD1, TIE1, TIMP3, TINAGL1, TJP1, TLCD3B, TLR3, TM4SF1, TMBIM1, TMEM100, TMEM125, TMEM145, TMEM151B, TMEM179, TMEM200C, TMEM61, TMEM63C, TMPRSS2, TNFAIP3, TNFRSF10B, TNFRSF10C, TNFRSF10D, TNFRSF1A, TNFSF10, TNFSF12, TNNC1, TNS1, TNS2, TNS3, TNXB, TOX3, TREM1, TRIB1, TRIM9, TRPC6, TRPM4, TRPV2, TSC22D3, TSPAN13, TSPAN18, TTBK1, TTN, TUBB6, TXNIP, UBA7, UBE2C, UBE2T, UCHL1, UNC13A, UNC13D, UNC80, UPK3B, USH1C, USHBP1, UTRN, VAMP5, VCL, VEGFC, VEGFD, VGF, VGLL3, VIM, VIPR1, VSIG2, VSIG4, VSIR, VWF, WFS1, WIF1, WNK2, WWC2, WWTR1, XKR4, XKR7, YAP1, YBX2, YBX3, ZBTB16, ZBTB38, ZBTB4, ZBTB8B, ZC3H12A, ZFAND5, ZFP36, ZFP69B, ZNF331, ZNF681, ZNF730, ZYG11A, ZYX

Column: pgen.1005895.s015.xlsx-Sheet1-Unnamed_9
Caption: **S4 Table**  SNVs within DNA repair mechanisms in Chinese SCLC patients (n = 99) using nonsilent somatic SNVs and indels.(XLSX)  Click here for additional data file
Genes (113): ALKBH2, ALKBH3, APEX1, APLF, APTX, ATM, ATR, BLM, BRCA1, BRCA2, BRIP1, CETN2, CHAF1A, DCLRE1A, DCLRE1B, DDB1, DMC1, EME1, ERCC2, ERCC3, ERCC4, ERCC5, ERCC6, ERCC8, EXO1, FAN1, FANCA, FANCB, FANCC, FANCD2, FANCG, FANCI, FANCL, FANCM, GEN1, GTF2H1, GTF2H4, GTF2H5, HELQ, LIG1, LIG3, LIG4, MBD4, MDC1, MLH1, MLH3, MMS19, MNAT1, MRE11, MSH3, MSH4, MSH6, MUS81, MUTYH, NBN, NEIL1, NEIL3, NTHL1, PALB2, PARP1, PARP2, PARP3, PER1, PMS1, PMS2, PNKP, POLD1, POLE, POLG, POLH, POLI, POLK, POLM, POLN, POLQ, PRPF19, RAD17, RAD18, RAD23A, RAD23B, RAD50, RAD51, RAD51B, RAD51D, RAD52, RAD54B, RAD54L, RBBP8, RDM1, RECQL4, RECQL5, REV3L, RIF1, RNF168, RNF8, RPA1, RPA4, RRM2B, SETMAR, SHPRH, SPO11, SPRTN, TDP1, TOPBP1, TP53, TP53BP1, TREX1, TREX2, UVSSA, WRN, XAB2, XPC, XRCC3

Column: pgen.1005895.s023.xlsx-Sheet1-Table_S12_Mater_Regulator_Analysis_Ingenuity_Pathway_Analysis
Caption: **S12 Table**  Mater Regulator Analysis (Ingenuity Pathway Analysis) for differential expression genes between SRSF1 CN Gain / Amp and SRSF1 CN Neutral.(XLSX)  Click here for additional data file
Genes (9): AIM2, CISH, CTBP1, MEFV, NLRP2, PCNA, PIK3CA, PTPRC, PTPRJ

Column: pgen.1005895.s014.xlsx-Sheet1-Table_S3_Cancer_driver_gene_intersection_by_two_methods_and_two_public_data_sets_in_99_Chinese_SCLC
Caption: **S3 Table**  Cancer driver gene intersection by two methods and two public data sets in 99 Chinese SCLC.(XLSX)  Click here for additional data file
Genes (54): CDH10, CHI3L2, CNTN6, CST11, DEFB121, DIPK2B, DPF3, ELK3, FCER2, FHL5, GABRA2, GHRHR, H1-2, HAVCR1, IL33R, IP6K3, IRAK1BP1, ITGA8, KHDRBS2, KLHL4, LRFN5, LRRC32, LY6E, MAP1LC3C, MARCO, MMP16, MNDA, MTUS2, NCAM2, NETO1, NPL, PCDH15, PHYHD1, PKD2L1, POSTN, PSMA8, PTCRA, RB1, REG3G, RFX4, RHAG, RTL9, SELL, SERPINA10, SLC25A21, SNRPN, STS, TAAR2, TBX22, TIRAP, TLR4, TMEM132D, TP53, ZNF528
